Paper: PMC5706842
Source: Rummagene, which extracts columns of genes from supplementary tables. Genes are given as human symbols even where the study used another organism, and not in the table's order.

Column: oncotarget-08-93878.nxml--Gene
Caption: Detection system. The primary sequences used in the present study were displayed in Table **2**  Primer sequences of RT-PCR analysisGAPDHTRAILDR4DR5FADDBeclin1PIK3C3LC3ATG7
Genes (7): TNFRSF10B GAPDH ATG7 PIK3C3 TNFSF10 MAP1LC3A FADD
